Paper: PMC7498599 (part 3 of 24)
Source: Rummagene, which extracts columns of genes from supplementary tables. Genes are given as human symbols even where the study used another organism, and not in the table's order.

Column: 41467_2020_18508_MOESM11_ESM.xlsx-GV_NFY-Unnamed_1
Caption: they translocate into the nucleus at the early 1-cell stage in mice39 and the 4-to-**8**  Supplementary Data 8
Genes (1776): AAMP, AARS1, AASDHPPT, ABAT, ABCB6, ABCB8, ABCD2, ABCG1, ABHD12, ABHD17B, ABHD2, ABHD8, ABTB2, ACACA, ACACB, ACBD4, ACHE, ACO2, ACOT8, ACSF2, ACSL1, ACSL5, ACSS2, ACTL6A, ACTL6B, ACTN3, ACTR1A, ACVR1, ADAM9, ADAMTS17, ADAMTS18, ADAMTS20, ADAMTSL1, ADAMTSL2, ADAMTSL5, ADCY2, ADK, ADNP2, AFAP1, AFMID, AGBL5, AGFG2, AGO2, AIFM1, AIMP2, AIP, AJAP1, AK2, AKAP11, AKAP7, AKT1S1, ALDH16A1, ALDH1B1, ALDH1L1, ALDH4A1, ALDH6A1, ALG3, ALK, ALKBH2, ALKBH6, ALKBH7, ALLC, AMER1, AMIGO2, ANAPC11, ANAPC15, ANKRD11, ANKRD12, ANKRD16, ANKRD37, ANKRD39, ANKRD40CL, ANKRD54, ANKRD9, ANKS3, ANP32A, ANXA6, AP3M1, AP3M2, AP4B1, APC2, APEX1, APOO, APPL1, ARAF, ARC, ARF4, ARFGAP2, ARG2, ARHGAP17, ARHGAP26, ARHGAP29, ARHGAP5, ARHGEF7, ARID1B, ARID4A, ARK2C, ARL16, ARL4A, ARL4D, ARL6IP1, ARL6IP6, ARMC1, ARMC9, ARMH3, ARNT, ARPC5, ARRDC1, ARRDC4, ASF1A, ASF1B, ASPM, ATAD2, ATF4, ATF6B, ATG10, ATG2A, ATG4B, ATG4C, ATOSB, ATP1A3, ATP1B3, ATP2A2, ATP2B1, ATP5F1B, ATP5MC1, ATP6AP1, ATP6V1A, ATP8B3, ATXN2L, AURKA, AURKB, AVPI1, AZGP1, B3GALT6, B3GNT9, B4GALNT4, B4GALT3, B4GALT6, BABAM1, BAHD1, BAIAP2, BAMBI, BCAR1, BCKDHB, BCL2L1, BCL2L11, BCL7B, BEND5, BFAR, BHLHE23, BICD2, BLM, BMAL1, BMP8A, BNIP3L, BOD1L1, BORA, BORCS6, BORCS8, BRAP, BRCA1, BRD2, BRD8, BRIP1, BST1, BTBD3, BUB1, BUB1B, BUD23, C5AR1, CA7, CABIN1, CABLES2, CACNA1G, CACNG3, CACNG7, CADM1, CALM3, CALR, CALU, CAMK2N2, CAMKK1, CAND1, CAND2, CANX, CARHSP1, CAT, CATSPER2, CAVIN1, CAVIN3, CBLB, CBLN1, CBX5, CBX8, CCDC116, CCDC159, CCDC167, CCDC186, CCDC191, CCDC32, CCDC34, CCDC60, CCDC66, CCDC77, CCL28, CCNA1, CCNA2, CCNB2, CCND1, CCNF, CCNG1, CCNG2, CCNYL1, CCT6A, CCT6B, CCT7, CD59, CD63, CDC123, CDC14B, CDC23, CDC25A, CDC25C, CDC42BPA, CDC45, CDC6, CDCA2, CDH1, CDH11, CDH18, CDH2, CDH6, CDH8, CDHR4, CDK1, CDK16, CDK5RAP3, CDKL5, CDKN2D, CDKN3, CDYL, CEBPG, CENPA, CENPF, CENPM, CENPX, CEP20, CEP44, CEP55, CEP57, CEP68, CEP89, CEP95, CERS6, CFAP119, CFAP161, CFAP184, CFAP20DC, CFAP299, CFAP36, CFAP410, CFAP43, CFAP90, CGGBP1, CHAC1, CHAMP1, CHCHD3, CHCHD7, CHD6, CHEK2, CHKB, CHP1, CHRNA3, CHST7, CHTF18, CIART, CIC, CIRBP, CISH, CITED4, CKAP2, CKAP2L, CKAP5, CKLF, CLEC16A, CLIP3, CLPTM1, CLTA, CLXN, CMIP, CNBP, CNEP1R1, CNN3, CNNM2, CNOT1, CNOT3, CNPY3, CNPY4, COL11A1, COPRS, COPZ1, COQ6, COQ8A, COQ8B, COX14, COX8A, CPNE3, CPT1A, CPTP, CREB3L2, CREBL2, CREBRF, CRELD1, CRIPT, CRMP1, CRTAC1, CRTC3, CRY1, CRYZL1, CSKMT, CSTF1, CTBP2, CTDSP2, CTDSPL, CTH, CTNNBL1, CTNS, CTPS1, CTSB, CTSL, CTTNBP2NL, CTU2, CUL3, CUTA, CYB5A, CYB5B, CYCS, CYLD, CYP2R1, CYP2U1, CYRIA, DAG1, DALRD3, DAZL, DBI, DBN1, DBP, DCAF11, DCAF13, DCAF15, DCAF4, DCAF7, DCBLD2, DCLRE1C, DCTN3, DCTN4, DCTPP1, DCUN1D4, DCXR, DDA1, DDB2, DDIT3, DDOST, DDR1, DDT, DDX10, DDX19B, DDX41, DDX49, DDX5, DDX56, DDX6, DECR2, DEDD2, DENND2C, DENND5B, DEPDC1, DEPDC5, DERL2, DERL3, DEXI, DGAT1, DHCR7, DHRS7B, DHX34, DISP2, DKC1, DLX1, DLX4, DMAC2, DMRT2, DMRTA2, DMRTC2, DNAAF6, DNAJB1, DNAJB11, DNAJC17, DNAJC30, DNM2, DNPEP, DNTTIP2, DOCK4, DOHH, DOLPP1, DPH5, DPP9, DPY19L3, DRC3, DRD4, DSTN, DTL, DTYMK, DUSP19, DUSP23, DUSP6, DXO, DYNC2I2, DYNLT2, DYRK1B, E2F3, E2F7, E2F8, EBAG9, EBF1, EBP, ECE1, ECE2, ECT2, EDEM1, EDF1, EEIG1, EFCAB11, EFCAB12, EFNA4, EFNB2, EHBP1, EHD4, EIF2AK3, EIF4G2, ELAVL1, ELK1, ELMOD2, ELOVL1, ELOVL3, ELP4, EMC6, EML2, EML4, EML5, EMX2, ENC1, ENDOG, ENO1, ENOPH1, ENOX2, ENPP4, ENSA, ENTPD7, EPHB4, EPHX1, EPHX3, EPO, EPOP, EPOR, EPPIN, ERC2, ERCC2, ERG28, ERH, ERI3, ERICH1, ERMARD, ERMP1, ERO1B, ERP44, ETFA, ETV4, ETV5, EXOG, EXOSC3, EXPH5, EYA3, FA2H, FAAP24, FADS2, FAHD1, FAM117A, FAM117B, FAM13A, FAM161B, FAM162A, FAM171A1, FAM174C, FAM181A, FAM204A, FAM216A, FAM219B, FAM76B, FANCG, FANCM, FAR1, FASN, FASTKD3, FBXL20, FBXO11, FBXO8, FDFT1, FDPS, FDXR, FECH, FER, FGD6, FGFR2, FGFRL1, FGGY, FHIP1B, FHOD1, FIBP, FICD, FIS1, FKBP14, FKBP1A, FKBP3, FKBP4, FKBPL, FLACC1, FLII, FLVCR1, FMNL3, FNBP4, FOS, FOXC2, FOXG1, FOXJ1, FOXN4, FOXO3, FOXO6, FOXP4, FOXR1, FOXRED1, FRMD5, FRMD8, FSTL1, FTL, FUZ, FZD5, FZR1, G3BP1, G3BP2, GABRG1, GALNT17, GALNT2, GAN, GANAB, GARIN1B, GART, GAS2, GAS2L3, GATA2, GATA6, GATAD2A, GATM, GBF1, GBX2, GCA, GCAT, GCDH, GCHFR, GCM2, GDAP1L1, GDE1, GDF11, GDPD5, GET4, GGNBP2, GHITM, GJB5, GLB1L, GLCCI1, GLO1, GLRA3, GLRX5, GLS, GLTPD2, GLUL, GNA12, GNA14, GNAI2, GORAB, GOT2, GPALPP1, GPAM, GPN1, GPN3, GPR108, GPR137C, GPR158, GPR180, GRAMD1B, GRAMD2B, GRAP, GREM1, GRHL1, GRHL2, GRHL3, GRN, GSG1, GSG1L, GSK3B, GSTO1, GSTO2, GSTT2, GTF2F1, GTF2I, GTF3C5, GTPBP1, GTPBP6, GYS1, GZF1, H1-2, H1-4, H1-8, H2AC11, H2AC21, H2AC25, H2AZ1, H2AZ2, H2BC11, H2BC18, H2BC26, H2BC3, H2BC5, H3-3A, H3-4, HABP4, HAGH, HAUS3, HBEGF, HBP1, HDAC10, HDHD3, HEMK1, HERC2, HERC3, HES4, HESX1, HEXIM1, HEXIM2, HEY2, HGH1, HGS, HHAT, HIF3A, HINFP, HINT2, HIP1, HIPK2, HIRA, HJURP, HK1, HMBS, HMG20B, HMGB2, HMGB3, HMGCS1, HMGN5, HMMR, HNRNPA0, HNRNPA1, HNRNPDL, HNRNPK, HNRNPL, HNRNPR, HNRNPUL1, HNRNPUL2, HOMEZ, HOOK1, HPS3, HS3ST3B1, HSBP1, HSCB, HSD17B12, HSD17B7, HSP90B1, HSPA1A, HSPA1L, HSPA2, HSPA5, HSPB6, HTRA1, HTRA4, HYCC2, HYI, HYKK, HYLS1, IARS1, IBA57, ICAM5, ID2, IDH3A, IDH3G, IDI1, IFFO1, IFNL3, IFT122, IFT20, IFT27, IGSF9B, IHO1, IL1RAP, IL6ST, ILF2, ILKAP, IMMP1L, IMMT, IMP4, INA, ING1, ING5, INKA1, INTS1, INTS11, INTS3, INTS7, INTU, INVS, IP6K1, IQSEC1, IQSEC2, IRAK3, IRF2, IRF5, IRF7, IRS4, IRX1, IRX5, IRX6, ISOC2, ISY1, ITPKA, ITPR2, ITSN1, JADE1, JARID2, JUNB, KANSL1, KANSL1L, KANSL2, KAT6B, KAT7, KATNB1, KBTBD8, KCNA1, KCNAB2, KCNC3, KCNIP3, KCNJ10, KCNJ11, KCNK9, KCNN2, KCNT2, KCTD14, KCTD9, KDM3A, KDM5A, KDM6B, KDM8, KGD4, KHDC3L, KHDRBS2, KIF18A, KIF18B, KIF20A, KIF24, KIF2A, KIF2C, KIF4A, KIFBP, KLF10, KLF11, KLF6, KLF7, KLF9, KLHDC10, KLHL24, KLHL3, KLHL42, KLRG2, KMT2E, KMT5A, KMT5C, KPNA2, KPNB1, KXD1, LAD1, LAMP2, LAMTOR4, LCA5, LCLAT1, LCMT2, LDHB, LENG1, LETM2, LFNG, LGMN, LHX1, LIAS, LIMCH1, LIN52, LIPA, LLGL2, LMAN2L, LMCD1, LMOD1, LMX1B, LNX2, LRCH4, LRP4, LRP8, LRRC14, LRRC20, LRRC41, LRRC45, LSM14B, LSP1, LTBP4, LYPD4, LYPD6, LYRM2, LYRM7, M6PR, MAB21L1, MACO1, MAEA, MAEL, MAFA, MAGT1, MAML1, MAN1A1, MANF, MAP3K12, MAP3K3, MAP3K7CL, MAPDA, MAPRE1, MARCKS, MARK3, MATCAP1, MBD4, MBNL2, MC4R, MCL1, MCM3, MCM5, MCM6, MDGA1, MDH1, MED15, MED19, MED29, MED30, MED7, MEGF9, MEIOC, MEIS1, METTL15, MEX3B, MEX3C, MFSD11, MFSD12, MIB1, MICAL2, MID2, MIDN, MIEF2, MIER2, MIER3, MIIP, MIPOL1, MIS12, MIX23, MKI67, MLEC, MLIP, MLLT3, MLXIP, MLYCD, MMAB, MMS22L, MNS1, MOB1A, MOCS1, MOGAT1, MON1B, MORC2, MORN2, MOSPD3, MOV10L1, MPC1, MPHOSPH9, MPP7, MPRIP, MPZL1, MRGBP, MRPL18, MRPL32, MRPL34, MRPL40, MRPL41, MRPL51, MRPS12, MRPS17, MRPS18B, MRPS25, MRPS30, MSH6, MSL3, MSMO1, MSRB1, MSX1, MSX2, MTFP1, MTHFD2, MTMR12, MTMR4, MTOR, MTR, MTRR, MVD, MVK, MXD1, MXD4, MYBL1, MYH10, MYL6, MYO1E, MYRIP, MZT1, NAA10, NAA16, NAA50, NABP1, NADK2, NAGA, NAGLU, NAIF1, NANOS1, NANS, NAP1L4, NAPA, NARF, NAV2, NBR1, NCAPD2, NCAPD3, NCAPG, NCAPH, NCOA2, NDFIP2, NDUFA11, NDUFAF8, NDUFB3, NDUFS5, NEDD9, NEK2, NELL2, NEMP1, NETO2, NEUROG1, NFATC2IP, NFKB2, NFKBIB, NFYA, NFYC, NGRN, NHERF1, NIM1K, NKX3-1, NKX6-2, NLK, NLRP9, NME6, NNT, NOL6, NONO, NOP56, NOTUM, NOVA2, NPAT, NPR1, NPTN, NPTX2, NR1D1, NR2C2, NR3C2, NRDC, NRG3, NRGN, NRXN1, NSD1, NSMCE1, NSUN6, NT5E, NUBP2, NUCB1, NUCKS1, NUCLEOLIN, NUDT16L1, NUDT19, NUDT22, NUDT5, NUFIP1, NUMB, NUMBL, NUP210L, NUP214, NUP37, NUP88, NWD2, NXT1, OARD1, OAZ1, ODAD3, ODF2, ODF2L, OFD1, OGG1, OGT, ORMDL1, ORMDL2, OSBP, OSBPL5, OSBPL9, OSCP1, OSGEP, OSGIN2, OSTC, OSTF1, OSTM1, OTUD5, P2RX1, P4HA3, P4HB, PABIR2, PACRGL, PACS2, PAF1, PAIP2B, PALS1, PANK1, PARD6B, PARP10, PARP11, PARPBP, PAX3, PAX4, PBX3, PBXIP1, PC, PCBP1, PCBP3, PCCB, PCDH10, PCDH18, PCDH19, PCED1B, PCF11, PCGF5, PCIF1, PCLAF, PCNA, PCNT, PCP4L1, PCSK2, PCYT1B, PCYT2, PDCD10, PDCD4, PDCD5, PDE2A, PDIA3, PDIA4, PDIA6, PDK3, PDK4, PDP1, PDPK1, PDXP, PDZD11, PEBP1, PEDS1, PEF1, PEG3, PER1, PET100, PEX1, PEX11B, PEX2, PEX7, PFDN6, PGLYRP4, PGM3, PGP, PHB1, PHF1, PHF20L1, PHF5A, PHF6, PHKG2, PHLPP2, PHOSPHO1, PI4K2A, PIAS4, PIEZO2, PIGA, PIGF, PIGS, PIH1D1, PIK3C2A, PIK3CB, PIK3R3, PIM1, PIM2, PIM3, PIMREG, PIN4, PIP4K2B, PIP4P1, PIP5K1A, PIP5KL1, PITPNM1, PIWIL2, PKD2L1, PKMYT1, PKP4, PLA2G5, PLAG1, PLCD3, PLCL1, PLCXD2, PLD5, PLEKHA5, PLEKHA8, PLEKHD1, PLEKHF2, PLEKHH3, PLIN5, PLK1, PLPBP, PMS1, PMS2, PNKD, PNKP, PNN, PNPLA7, PNPO, PNRC2, POC5, POLA1, POLD2, POLD4, POLDIP3, POLE, POLG, POLR1D, POLR1H, POLR3H, POLRMT, POMT2, POU3F1, POU3F2, POU3F3, POU5F1, PPA1, PPARA, PPFIA3, PPFIBP1, PPFIBP2, PPIA, PPIB, PPIF, PPIP5K1, PPP1R10, PPP1R13B, PPP1R1B, PPP1R35, PPP1R7, PPP2R5A, PPP2R5D, PPP3CA, PPP4C, PPP6R3, PQBP1, PRADC1, PRDM9, PRG3, PRKAB2, PRKACA, PRKCSH, PRKCZ, PRKD2, PRMT9, PROCA1, PROP1, PROSER3, PRP4K, PRPF40A, PRPF40B, PRPS1, PRR11, PRR15, PSAT1, PSKH1, PSMA2, PSMC3IP, PSMD4, PSME3, PSME3IP1, PSRC1, PSTK, PTCH1, PTMA, PTN, PTP4A1, PTP4A3, PTPDC1, PTPN1, PTPN4, PTPN6, PTPRA, PWWP2A, PXMP2, PXMP4, PYCR1, QARS1, QPCTL, QRICH1, QTRT1, QTRT2, R3HDM1, RAB11B, RAB1A, RAB2B, RAB33A, RAB36, RAB3GAP2, RAB40B, RAB40C, RAB43, RAB6A, RAB8A, RAB9A, RABGAP1, RAD54B, RAD9A, RALGPS1, RAP2A, RAP2B, RASSF1, RASSF3, RASSF4, RASSF7, RAVER1, RBBP4, RBM14, RBM15, RBM23, RBM27, RBM4, RBM48, RBM4B, RBM5, RBM8A, RBPMS2, RCCD1, RCN2, RCN3, RDH11, REC8, RECQL4, RECQL5, REST, RFX7, RFXANK, RHEB, RHPN1, RIC1, RILPL2, RIMKLA, RIMS2, RIMS4, RIOX1, RMI2, RMND5A, RMND5B, RND1, RNF13, RNF151, RNF181, RNF26, RNF40, RNF41, RNF6, RNF7, RNFT2, RNPC3, RNPS1, ROGDI, RP2, RPA3, RPAIN, RPL13A, RPL14, RPL18A, RPL9, RPLP0, RPLP1, RPS12, RPS2, RPS6KA1, RPS6KA2, RPS6KA5, RPS6KL1, RPSA, RPUSD1, RRM2, RRN3, RRS1, RSPRY1, RSRP1, RSU1, RTL6, RTN2, RTN4, RTRAF, RUFY1, RUMY1, RUNDC3A, RUNDC3B, RUNX1T1, RUNX3, RUVBL1, RUVBL2, RWDD2A, RWDD4, SACK1D, SAMD4B, SAMM50, SAP130, SAP30BP, SAP30L, SAPCD2, SARNP, SARS2, SAT1, SAXO6, SBDS, SCAI, SCD, SCFD2, SCHIP1, SCIN, SCLY, SCML1, SCRT1, SCUBE1, SCYL3, SDF2L1, SDF4, SDHAF3, SEC11A, SEC14L1, SEC23B, SEL1L, SELENOI, SELENOS, SEPHS1, SERPINI1, SERTAD3, SESN3, SETX, SF1, SFR1, SFXN3, SGO2, SH3BGR, SH3BGRL3, SH3GL3, SHC1, SHC3, SHOC2, SHPK, SHROOM3, SIAH2, SIGMAR1, SIK2, SIM1, SIRT2, SIX1, SIX2, SIX3, SIX5, SKA2, SLAIN1, SLC12A9, SLC13A4, SLC16A10, SLC1A1, SLC1A5, SLC25A25, SLC25A28, SLC25A33, SLC25A35, SLC25A37, SLC25A4, SLC25A44, SLC25A53, SLC26A6, SLC29A1, SLC2A6, SLC2A8, SLC33A1, SLC38A10, SLC38A3, SLC38A4, SLC39A9, SLC41A1, SLC43A2, SLC47A2, SLC4A4, SLC68A1, SLC9A5, SLCO4A1, SMAD2, SMAD6, SMAP2, SMC2, SMG7, SMG9, SMIM3, SMIM32, SMOC1, SMYD4, SNAI3, SNAP23, SNRNP40, SNRPA, SNRPA1, SNRPD2, SNRPF, SNRPG, SNUPN, SNX1, SNX20, SNX25, SOD1, SON, SORBS1, SOX4, SP1, SP3, SP4, SPAG7, SPATA24, SPDYA, SPDYC, SPIDR, SPOUT1, SPRED2, SPRYD7, SPSB3, SPTSSA, SQLE, SREBF1, SRF, SRGAP2, SRM, SRPRA, SRSF2, SRSF6, SS18L2, SSBP3, SSR3, SSR4, ST8SIA4, STAM, STAMBP, STARD7, STAT3, STIM1, STIP1, STK11, STK16, STOML2, STON2, STRA8, STRAP, STT3A, STX5, STX6, SUCLG1, SUCO, SUFU, SUMO2, SUN1, SUPT4H1, SUPT7L, SYCP3, SYNGAP1, SYNGR4, SYNM, SYNPR, SYT16, SYT17, TACC2, TADA2B, TAF15, TAF1B, TAF1C, TAF6, TAF8, TAFA4, TARBP2, TASOR2, TAX1BP3, TBC1D10B, TBC1D15, TBC1D17, TBC1D4, TBCC, TBX15, TBX18, TBX20, TBXT, TCAF1, TCEANC2, TCERG1, TCP1, TCTN3, TDRD3, TDRD9, TDRKH, TECR, TEF, TEKT3, TENT5B, TEPSIN, TERB2, TESK1, TESK2, TESPA1, TEX264, TFCP2, THAP4, THAP8, THAP9, THBS1, THG1L, THY1, TICRR, TIGAR, TIMM17B, TK1, TLCD2, TLE1, TLE3, TLE4, TLE6, TM2D2, TM4SF1, TMA7, TMBIM4, TMBIM6, TMEFF2, TMEM125, TMEM126B, TMEM132C, TMEM143, TMEM167A, TMEM170B, TMEM184C, TMEM205, TMEM218, TMEM232, TMEM245, TMEM25, TMEM263, TMEM59, TMEM67, TMEM86A, TMEM8B, TMEM97, TMTC4, TMX2, TNFAIP1, TNKS, TNPO1, TNS1, TOB1, TOE1, TOM1L2, TOMM40, TOMM40L, TOP2A, TOX4, TPD52L2, TPGS2, TPSB2, TPX2, TRAF3IP2, TRAFD1, TRANK1, TRAPPC11, TRAPPC2, TRIB1, TRIM45, TRIM59, TRIM63, TRIM68, TRIM8, TRIM9, TRIOBP, TRIP11, TRIR, TRMT1L, TRMT6, TROAP, TRPT1, TSLIG1, TSLIG3C, TSPAN15, TSPAN5, TSPAN9, TSPYL2, TTC39B, TTC9B, TTC9C, TTF2, TTK, TTLL5, TUBA1C, TUBA3E, TUBB, TUBB2B, TULP2, TULP3, TXLNA, TXNL1, TYK2, TYSND1, TYW1, U2AF1, UBALD2, UBAP2L, UBB, UBE2B, UBE2F, UBE2I, UBE2S, UBE2T, UBE2U, UBE4B, UBP1, UBR5, UBTD2, UBXN11, UFD1, UGP2, UGT8, UHRF1, ULK1, UNC13B, UPF2, UQCRH, USP1, USP16, USP2, USP32, USP33, USP39, UVRAG, UXT, VAMP1, VBP1, VCAN, VCP, VEZT, VMA22, VMAC, VPS26B, VPS53, VRK1, VSX2, VWCE, WASF2, WBP1, WBP2NL, WDPCP, WDR1, WDR12, WDR19, WDR46, WDR5B, WDR82, WDR89, WDTC1, WFDC1, WFS1, WHAMM, WHR1, WLS, WNK1, XAB2, XBP1, XPO6, XRCC3, XRCC4, XYLB, YAF2, YBX2, YDJC, YIF1B, YJU2, YJU2B, YPEL2, YPEL5, YWHAG, YWHAQ, ZBTB10, ZBTB16, ZBTB5, ZBTB7B, ZBTB9, ZCCHC17, ZCCHC9, ZDHHC24, ZFAND4, ZFP3, ZFYVE19, ZFYVE21, ZIC1, ZIC3, ZIC5, ZKSCAN8, ZMAT1, ZMAT4, ZNF213, ZNF263, ZNF277, ZNF281, ZNF287, ZNF322, ZNF503, ZNF514, ZNF526, ZNF579, ZNF654, ZNF687, ZNF688, ZNF689, ZNF704, ZNF711, ZNF771, ZNF775, ZNF8, ZNF814, ZNF830, ZNRF2, ZP3, ZRANB1, ZSCAN2, ZSCAN26, ZSWIM1, ZSWIM3, ZSWIM4

Column: 41467_2020_18508_MOESM11_ESM.xlsx-GV_NFY-Unnamed_2
Caption: they translocate into the nucleus at the early 1-cell stage in mice39 and the 4-to-**8**  Supplementary Data 8
Genes (1833): AAMP, AARS1, AASDHPPT, ABAT, ABCB1, ABCB6, ABCB8, ABCD2, ABCG1, ABHD12, ABHD17B, ABHD2, ABHD8, ABTB2, ACACA, ACACB, ACBD4, ACHE, ACO2, ACOT8, ACSF2, ACSL1, ACSL5, ACSS2, ACTL6A, ACTL6B, ACTMAP, ACTN3, ACTR1A, ACTR3B, ACTR3C, ACVR1, ADAM9, ADAMTS17, ADAMTS18, ADAMTS20, ADAMTSL1, ADAMTSL2, ADAMTSL5, ADCY2, ADK, ADNP2, AFAP1, AFMID, AGBL5, AGFG2, AGO2, AIFM1, AIMP2, AIP, AJAP1, AK2, AKAP11, AKAP7, AKT1S1, ALDH16A1, ALDH1B1, ALDH1L1, ALDH4A1, ALDH6A1, ALG3, ALK, ALKBH2, ALKBH6, ALKBH7, ALLC, AMER1, AMIGO2, ANAPC15, ANKRD11, ANKRD12, ANKRD16, ANKRD37, ANKRD39, ANKRD40CL, ANKRD54, ANKRD9, ANKS3, ANP32A, ANP32D, ANXA6, AP3M1, AP3M2, AP4B1, APC2, APEX1, APOO, APPL1, ARAF, ARC, ARFGAP2, ARG2, ARHGAP17, ARHGAP26, ARHGAP29, ARHGAP5, ARHGEF7, ARID1B, ARID4A, ARK2C, ARL16, ARL17A, ARL17B, ARL4A, ARL4D, ARL6IP6, ARMC1, ARMC9, ARMH3, ARNT, ARPC5, ARRDC1, ARRDC4, ASF1A, ASF1B, ASPM, ATF4, ATF6B, ATG10, ATG2A, ATG4B, ATG4C, ATOSB, ATP1A3, ATP1B3, ATP2A2, ATP2B1, ATP5F1B, ATP6AP1, ATP6V1A, ATP8B3, ATXN2L, AURKA, AURKB, AVPI1, AZGP1, B3GALT6, B3GNT9, B4GALNT4, B4GALT3, B4GALT6, BABAM1, BAHD1, BAIAP2, BAMBI, BCAR1, BCKDHB, BCL2L1, BCL2L11, BCL7B, BEND5, BFAR, BHLHE23, BICD2, BLM, BMAL1, BMP8A, BMP8B, BNIP3L, BOD1L1, BORA, BORCS6, BORCS8, BRAP, BRCA1, BRD2, BRD8, BRIP1, BST1, BTBD3, BUB1, BUB1B, BUD23, C10orf143, C14orf93, C18orf32, C22orf39, C2orf69, C2orf76, C3orf18, C5AR1, C7orf57, C9orf85, CA7, CABIN1, CABLES2, CACNA1G, CACNG3, CACNG7, CADM1, CALM3, CALR, CALU, CAMK2N2, CAMKK1, CAND1, CAND2, CANX, CARHSP1, CAT, CATSPER2, CAVIN1, CAVIN3, CBLB, CBLN1, CBR1, CBX5, CBX8, CCDC116, CCDC159, CCDC167, CCDC186, CCDC191, CCDC32, CCDC34, CCDC60, CCDC66, CCDC77, CCL28, CCNA1, CCNA2, CCND1, CCNF, CCNG1, CCNG2, CCNYL1, CCT6A, CCT6B, CCT7, CD59, CDC123, CDC14B, CDC14C, CDC23, CDC25A, CDC25C, CDC42BPA, CDC45, CDC6, CDCA2, CDH1, CDH11, CDH18, CDH2, CDH6, CDH8, CDHR4, CDK1, CDK16, CDK5RAP3, CDKL5, CDKN2D, CDKN3, CDYL, CENPA, CENPF, CENPM, CEP20, CEP44, CEP55, CEP57, CEP68, CEP89, CEP95, CERS6, CFAP119, CFAP161, CFAP20DC, CFAP36, CFAP410, CFAP43, CFAP90, CGGBP1, CHAC1, CHAMP1, CHCHD3, CHCHD7, CHD6, CHEK2, CHKB, CHLSN, CHP1, CHRNA3, CHST7, CHTF18, CIART, CIC, CIMIP5, CIRBP, CISH, CITED4, CKAP2, CKAP2L, CKAP5, CKLF, CLCNKA, CLCNKB, CLEC16A, CLIP3, CLPTM1, CLTA, CLXN, CMIP, CNBP, CNEP1R1, CNN3, CNNM2, CNOT1, CNOT3, CNPY3, CNPY4, COL11A1, COPRS, COPZ1, COQ6, COQ8A, COQ8B, COX14, COX8A, CPNE3, CPT1A, CPTP, CREB3L2, CREBL2, CREBRF, CRELD1, CRIPT, CRMP1, CRTAC1, CRTC3, CRY1, CRYZL1, CSKMT, CSTF1, CTBP2, CTDSP2, CTDSPL, CTH, CTNNBL1, CTNS, CTPS1, CTSB, CTSL, CTTNBP2NL, CTU2, CUL3, CUTA, CXorf49, CXorf49B, CXorf58, CYB5A, CYB5B, CYLD, CYP2R1, CYP2U1, CYRIA, DAG1, DALRD3, DAZ1, DAZ2, DAZ3, DAZ4, DAZL, DBI, DBN1, DBP, DCAF11, DCAF13, DCAF15, DCAF4, DCAF4L2, DCAF7, DCBLD2, DCLRE1C, DCTN3, DCTN4, DCTPP1, DCUN1D4, DCXR, DDA1, DDB2, DDIT3, DDOST, DDR1, DDT, DDTL, DDX10, DDX19A, DDX19B, DDX41, DDX49, DDX5, DDX56, DDX6, DECR2, DEDD2, DENND2C, DENND5B, DEPDC1, DEPDC5, DERL2, DERL3, DEXI, DGAT1, DHCR7, DHRS7B, DHX34, DISP2, DKC1, DLX1, DLX4, DMAC2, DMRT2, DMRTA2, DMRTC2, DNAAF6, DNAAF8, DNAAF9, DNAJB1, DNAJB11, DNAJC11, DNAJC17, DNAJC30, DNM2, DNPEP, DNTTIP2, DOCK4, DOHH, DOLPP1, DPH5, DPP9, DPY19L3, DRC3, DRD4, DSTN, DTL, DTYMK, DUSP19, DUSP23, DUSP6, DXO, DYNC2I2, DYNLT2, DYRK1B, E2F3, E2F7, E2F8, EBAG9, EBF1, EBP, ECE1, ECT2, EDEM1, EDF1, EEF1AKMT4, EEIG1, EFCAB11, EFCAB12, EFNA4, EFNB2, EHBP1, EHD4, EIF2AK3, EIF4G2, ELAVL1, ELK1, ELMOD2, ELOVL3, ELP4, EMC6, EML2, EML4, EML5, EMX2, ENC1, ENDOG, ENO1, ENOPH1, ENOX2, ENPP4, ENSA, ENTPD7, EPHB4, EPHX1, EPHX3, EPO, EPOP, EPOR, EPPIN, EPPIN-WFDC6, ERC2, ERCC2, ERG28, ERI3, ERICH1, ERMARD, ERO1B, ERP44, ETFA, ETV4, ETV5, EXOG, EXOSC3, EXPH5, EYA3, EZHIP, F8A3, FA2H, FAAP24, FADS2, FAHD1, FAM117A, FAM117B, FAM13A, FAM161B, FAM162A, FAM171A1, FAM174C, FAM181A, FAM204A, FAM216A, FAM219B, FAM76B, FANCG, FANCM, FAR1, FASN, FASTKD3, FBXL20, FBXO11, FBXO8, FDFT1, FDPS, FDXR, FECH, FER, FGD6, FGFR2, FGFRL1, FGGY, FHIP1B, FHOD1, FIBP, FICD, FIS1, FKBP14, FKBP1A, FKBP1C, FKBP3, FKBP4, FKBPL, FLACC1, FLII, FLVCR1, FMNL3, FNBP4, FOS, FOXC2, FOXG1, FOXJ1, FOXN4, FOXO3, FOXO6, FOXP4, FOXR1, FOXRED1, FRMD5, FRMD8, FSTL1, FTL, FUZ, FZD5, FZR1, G3BP1, G3BP2, GABRG1, GALNT17, GALNT2, GAN, GANAB, GARIN1B, GART, GAS2, GAS2L3, GATA2, GATA6, GATAD2A, GATM, GBF1, GBX2, GCA, GCAT, GCDH, GCHFR, GCM2, GCSH, GDAP1L1, GDE1, GDF11, GDPD5, GET1-SH3BGR, GET4, GGNBP2, GHITM, GIMAP1, GJB5, GLB1L, GLCCI1, GLO1, GLRA3, GLRX5, GLTPD2, GLUL, GNA12, GNA14, GNAI2, GORAB, GOT2, GPAM, GPN1, GPN3, GPR108, GPR137C, GPR158, GPR180, GRAMD1B, GRAMD2B, GRAP, GRAPL, GREM1, GRHL1, GRHL2, GRHL3, GRN, GSG1, GSG1L, GSK3B, GSTM4, GSTO1, GSTO2, GTF2F1, GTF2I, GTF3C5, GTPBP1, GTPBP6, GYS1, GZF1, H1-2, H1-4, H1-8, H2AB1, H2AB2, H2AB3, H2AC1, H2AC11, H2AC13, H2AC21, H2AC25, H2AZ2, H2BC11, H2BC15, H2BC18, H2BC21, H2BC26, H2BC5, H2BW1, H2BW2, H3-3A, H3-4, H3C10, H3C6, HABP4, HAGH, HAPSTR1, HAUS3, HBEGF, HBP1, HDAC10, HDHD3, HEMK1, HERC2, HERC3, HES4, HESX1, HEXIM1, HEXIM2, HEY2, HGH1, HGS, HHAT, HIF3A, HINFP, HINT2, HIP1, HIPK2, HIRA, HJURP, HK1, HLA-DOB, HMBS, HMG20B, HMGB2, HMGCS1, HMGN5, HMMR, HNRNPA0, HNRNPA1, HNRNPDL, HNRNPK, HNRNPL, HNRNPR, HNRNPUL1, HNRNPUL2, HOOK1, HPRT1, HPS3, HS3ST3B1, HSBP1, HSCB, HSD17B12, HSD17B7, HSP90B1, HSPA1A, HSPA1B, HSPA1L, HSPA2, HSPA5, HSPB6, HTRA1, HTRA4, HYCC2, HYI, HYKK, HYLS1, IARS1, IBA57, ICAM5, ID2, IDH3A, IDH3G, IDI1, IER5, IFFO1, IFNL2, IFNL3, IFT122, IFT20, IFT27, IGSF9B, IHO1, IL1RAP, IL6ST, ILF2, ILKAP, IMMP1L, IMMT, IMP4, INA, ING1, ING5, INKA1, INTS1, INTS11, INTS3, INTS7, INTU, INVS, IP6K1, IQCJ-SCHIP1, IQSEC1, IQSEC2, IRAK3, IRF2, IRF5, IRF7, IRS4, IRX1, IRX5, IRX6, ISOC2, ISY1, ISY1-RAB43, ITPKA, ITPR2, ITSN1, JADE1, JARID2, JUNB, KANSL1, KANSL1L, KANSL2, KAT6B, KAT7, KATNB1, KBTBD8, KCNA1, KCNAB2, KCNC3, KCNIP3, KCNJ10, KCNJ11, KCNK9, KCNN2, KCNT2, KCTD14, KCTD9, KDM3A, KDM5A, KDM6B, KDM8, KGD4, KHDC3L, KHDRBS2, KIF18A, KIF18B, KIF20A, KIF24, KIF2A, KIF2C, KIF4A, KIFBP, KLF10, KLF11, KLF6, KLF7, KLF9, KLHDC10, KLHL24, KLHL3, KLHL42, KLRG2, KMT2E, KMT5A, KMT5C, KPNA2, KPNB1, KXD1, LAD1, LAMP2, LAMTOR4, LCA5, LCLAT1, LCMT2, LENG1, LETM2, LFNG, LGMN, LHX1, LIAS, LIMCH1, LIN52, LIPA, LLGL2, LMAN2L, LMCD1, LMOD1, LMX1B, LNX2, LOC101059915, LOC102724594, LOC127814297, LRCH4, LRP4, LRP8, LRRC14, LRRC20, LRRC41, LRRC45, LSM14B, LSP1, LTAP1, LTBP4, LYPD4, LYPD6, LYRM2, LYRM7, M6PR, MAB21L1, MACO1, MAEA, MAEL, MAFA, MAGT1, MAML1, MAN1A1, MANF, MAP3K12, MAP3K3, MAP3K7CL, MAPDA, MAPRE1, MARCKS, MARK3, MATCAP1, MBD4, MBNL2, MC4R, MCL1, MCM3, MCM5, MCM6, MDGA1, MDH1, MED15, MED19, MED29, MED30, MED7, MED8, MEGF9, MEIOC, MEIS1, METTL15, MEX3B, MEX3C, MFSD11, MFSD12, MIB1, MICAL2, MID2, MIDN, MIEF2, MIER2, MIER3, MIIP, MIPOL1, MIS12, MIX23, MKI67, MLEC, MLIP, MLLT3, MLXIP, MLYCD, MMAB, MMS22L, MNS1, MOB1A, MOCS1, MOGAT1, MON1B, MORC2, MORN2, MOSPD3, MOV10L1, MPC1, MPHOSPH9, MPP7, MPRIP, MPZL1, MRGBP, MRPL18, MRPL32, MRPL34, MRPL40, MRPL41, MRPL51, MRPS12, MRPS17, MRPS18B, MRPS25, MRPS30, MSH6, MSL3, MSMO1, MSRB1, MSX1, MSX2, MTFP1, MTHFD2, MTMR12, MTMR4, MTOR, MTR, MTRR, MVD, MVK, MXD1, MXD4, MYBL1, MYH10, MYL6, MYO1E, MYRIP, MZT1, NAA10, NAA16, NAA50, NABP1, NACAD, NADK2, NAGA, NAGLU, NAIF1, NANOS1, NANS, NAP1L4, NAPA, NARF, NAV2, NBR1, NCAPD2, NCAPD3, NCAPG, NCAPH, NCOA2, NDFIP2, NDUFA11, NDUFAF8, NDUFB3, NDUFS5, NEDD9, NEK2, NELL2, NEMP1, NETO2, NEUROG1, NFATC2IP, NFKB2, NFKBIB, NFYA, NFYC, NGRN, NHERF1, NIM1K, NKX3-1, NKX6-2, NLK, NLRP9, NME6, NNT, NOL6, NOP56, NOTUM, NOVA2, NPAT, NPR1, NPTN, NPTX2, NR1D1, NR2C2, NR3C2, NRDC, NRG3, NRGN, NSD1, NSMCE1, NSUN6, NT5E, NUBP2, NUCB1, NUCKS1, NUCLEOLIN, NUDT16L1, NUDT19, NUDT22, NUDT5, NUFIP1, NUMB, NUMBL, NUP210L, NUP214, NUP37, NUP88, NWD2, NXT1, OARD1, OAZ1, ODAD3, ODF2, ODF2L, OFD1, OGG1, OGT, ORMDL1, ORMDL2, OSBP, OSBPL5, OSBPL9, OSCP1, OSGEP, OSGIN2, OSTC, OSTF1, OSTM1, OTUD5, OTUD6A, P2RX1, P3R3URF-PIK3R3, P4HA3, P4HB, PABIR2, PACRGL, PACS2, PAF1, PAIP2B, PALS1, PANK1, PARD6B, PARP10, PARP11, PARPBP, PAX3, PAX4, PBX3, PBXIP1, PC, PCBP1, PCBP3, PCCB, PCDH10, PCDH18, PCDH19, PCDH9, PCED1B, PCF11, PCGF5, PCIF1, PCLAF, PCNA, PCNT, PCP4L1, PCSK2, PCYT1B, PCYT2, PDCD10, PDCD4, PDCD5, PDE2A, PDIA3, PDIA4, PDIA6, PDK3, PDK4, PDP1, PDPK1, PDXP, PDZD11, PDZD7, PEDS1, PEF1, PEG3, PER1, PER3, PET100, PEX1, PEX11B, PEX2, PEX7, PFDN6, PGLYRP4, PGM3, PGP, PHB1, PHF1, PHF20L1, PHF5A, PHF6, PHKG2, PHLPP2, PHOSPHO1, PI4K2A, PIAS4, PIEZO2, PIGA, PIGF, PIGS, PIH1D1, PIK3C2A, PIK3CB, PIK3R3, PIM1, PIM2, PIM3, PIMREG, PIN4, PIP4K2B, PIP4P1, PIP5K1A, PIP5KL1, PITPNM1, PIWIL2, PKD2L1, PKMYT1, PKP4, PLA2G5, PLAG1, PLCD3, PLCL1, PLCXD2, PLD5, PLEKHA5, PLEKHA8, PLEKHD1, PLEKHF2, PLEKHH3, PLIN5, PLK1, PLPBP, PMS1, PMS2, PNKP, PNN, PNPLA7, PNPO, PNRC2, POC5, POLA1, POLD2, POLD4, POLDIP3, POLE, POLG, POLR1D, POLR1H, POLR3H, POLRMT, POMT2, POMZP3, POU3F1, POU3F2, POU3F3, POU5F1, POU5F1B, PPA1, PPARA, PPFIA3, PPFIBP1, PPFIBP2, PPIB, PPIF, PPIP5K1, PPP1R10, PPP1R13B, PPP1R1B, PPP1R35, PPP2R5A, PPP2R5D, PPP3CA, PPP4C, PPP6R3, PQBP1, PRADC1, PRDM7, PRG3, PRKAB2, PRKACA, PRKCSH, PRKCZ, PRKD2, PRMT9, PROCA1, PROP1, PROSER3, PRP4K, PRPF40A, PRPF40B, PRPS1, PRR11, PRR15, PSAT1, PSKH1, PSMA2, PSMC3IP, PSMD4, PSME3, PSME3IP1, PSRC1, PSTK, PTCH1, PTMA, PTN, PTP4A1, PTP4A3, PTPDC1, PTPN1, PTPN4, PTPN6, PTPRA, PWWP2A, PXMP2, PXMP4, PYCR1, PYDC2, QARS1, QPCTL, QRICH1, QTRT1, QTRT2, R3HDM1, RAB1A, RAB2B, RAB33A, RAB36, RAB3GAP2, RAB40B, RAB40C, RAB43, RAB6A, RAB8A, RAB9A, RABGAP1, RAD54B, RAD9A, RALGPS1, RAP2A, RAP2B, RASSF1, RASSF3, RASSF4, RASSF7, RAVER1, RBBP4, RBM14, RBM15, RBM23, RBM27, RBM4, RBM48, RBM4B, RBM5, RBM8A, RBPMS2, RCCD1, RCN2, RCN3, RDH11, REC8, RECQL5, REST, RFX7, RFXANK, RGS2, RHEB, RHPN1, RILPL2, RIMKLA, RIMS2, RIMS4, RIOX1, RMI2, RMND5A, RMND5B, RND1, RNF13, RNF151, RNF181, RNF26, RNF40, RNF41, RNF6, RNF7, RNFT2, RNPC3, RNPS1, ROGDI, RP2, RPA3, RPAIN, RPL14, RPL18A, RPLP0, RPLP1, RPS2, RPS6KA1, RPS6KA2, RPS6KA5, RPS6KL1, RPUSD1, RRM2, RRN3, RRS1, RSPRY1, RSRP1, RSU1, RTL6, RTN2, RTN4, RTRAF, RUFY1, RUMY1, RUMY2, RUMY3, RUMY4, RUNDC3A, RUNDC3B, RUNX1T1, RUNX3, RUVBL1, RUVBL2, RWDD2A, RWDD4, SACK1D, SAMD4B, SAMM50, SAP130, SAP30BP, SAP30L, SAPCD2, SARS2, SAT1, SAXO6, SBDS, SCAI, SCD, SCFD2, SCHIP1, SCIN, SCLY, SCRT1, SCUBE1, SCYL3, SDF2L1, SDF4, SEC11A, SEC14L1, SEC23B, SEL1L, SELENOI, SELENOS, SEPHS1, SERPINI1, SERTAD3, SESN3, SETMAR, SETX, SF1, SFR1, SFXN3, SGO2, SH3BGR, SH3BGRL3, SH3GL3, SHC1, SHC3, SHOC2, SHPK, SHROOM3, SIAH2, SIGMAR1, SIK2, SIM1, SIRT2, SIX1, SIX2, SIX3, SIX5, SKA2, SLAIN1, SLC12A9, SLC13A4, SLC16A10, SLC1A5, SLC25A25, SLC25A28, SLC25A33, SLC25A35, SLC25A37, SLC25A4, SLC25A44, SLC25A53, SLC26A6, SLC29A1, SLC2A6, SLC2A8, SLC33A1, SLC38A10, SLC38A3, SLC38A4, SLC39A9, SLC41A1, SLC43A2, SLC47A2, SLC4A1AP, SLC4A4, SLC68A1, SLC9A5, SLCO4A1, SMAD2, SMAD6, SMAP2, SMC2, SMG7, SMG9, SMIM3, SMIM32, SMOC1, SMYD4, SNAI3, SNAP23, SNRNP40, SNRPA, SNRPA1, SNRPF, SNUPN, SNX1, SNX20, SNX25, SOD1, SON, SORBS1, SOX4, SP1, SP3, SP4, SPADH, SPAG7, SPATA24, SPDYA, SPDYC, SPIDR, SPOUT1, SPRED2, SPRING1, SPRYD7, SPSB3, SPTSSA, SQLE, SREBF1, SRF, SRGAP2, SRGAP2B, SRGAP2C, SRM, SRPRA, SRSF2, SRSF6, SS18L2, SSBP3, SSR3, SSR4, SSX1, SSX2, SSX2B, SSX3, SSX4, SSX4B, SSX5, SSX7, ST8SIA4, STAM, STAMBP, STARD7, STAT3, STIM1, STIP1, STK11, STK16, STOML2, STON2, STRA8, STRAP, STT3A, STX5, STX6, SUCLG1, SUCO, SUFU, SUMO4, SUN1, SUPT4H1, SUPT7L, SVIP, SYCP3, SYNGAP1, SYNGR4, SYNM, SYNPR, SYT16, SYT17, TACC2, TADA2B, TAF1B, TAF1C, TAF6, TAF8, TAFA4, TARBP2, TASOR2, TAX1BP3, TBC1D10B, TBC1D15, TBC1D17, TBC1D4, TBCC, TBX15, TBX18, TBX20, TBXT, TCAF1, TCEANC2, TCERG1, TCP1, TCTN3, TDRD3, TDRD9, TDRKH, TECR, TEF, TEKT3, TENT5B, TEPSIN, TERB2, TESK1, TESK2, TESPA1, TEX264, TFCP2, THAP4, THAP8, THAP9, THBS1, THG1L, THY1, TICRR, TIGAR, TIMM17B, TK1, TK2, TLCD2, TLE1, TLE3, TLE4, TLE6, TM2D2, TM4SF1, TMA7, TMBIM4, TMBIM6, TMEFF2, TMEM125, TMEM126B, TMEM132C, TMEM143, TMEM170B, TMEM184C, TMEM205, TMEM218, TMEM232, TMEM245, TMEM25, TMEM263, TMEM59, TMEM67, TMEM86A, TMEM8B, TMEM97, TMSB15A, TMSB15B, TMSB15C, TMTC4, TMX2, TNFAIP1, TNKS, TNPO1, TNS1, TOB1, TOE1, TOM1L2, TOMM40, TOMM40L, TOP2A, TOX4, TPD52L2, TPGS2, TPSAB1, TPSB2, TPX2, TRAF3IP2, TRAFD1, TRANK1, TRAPPC11, TRAPPC2B, TRIB1, TRIM45, TRIM59, TRIM63, TRIM68, TRIM8, TRIM9, TRIOBP, TRIP11, TRIR, TRMT1L, TRMT6, TROAP, TRPT1, TSLIG1, TSLIG3C, TSPAN15, TSPAN5, TSPAN9, TSPYL2, TSPYL5, TTC39B, TTC9B, TTC9C, TTF2, TTK, TUBA1C, TUBA3D, TUBB2B, TULP2, TULP3, TXLNA, TXNL1, TYK2, TYSND1, TYW1, TYW1B, U2AF1, UBALD2, UBAP2L, UBB, UBE2B, UBE2F, UBE2S, UBE2T, UBE2U, UBE4B, UBP1, UBR5, UBTD2, UBXN11, UFD1, UGP2, UGT8, UHRF1, ULK1, UNC13B, UPF2, UQCRH, UQCRHL, USP1, USP16, USP2, USP32, USP33, USP39, USP6, UVRAG, UXT, VAMP1, VBP1, VCAN, VCP, VEZT, VMA22, VMAC, VPS26B, VPS53, VRK1, VSX2, VWCE, WASF2, WBP1, WBP2NL, WDPCP, WDR1, WDR12, WDR19, WDR46, WDR5B, WDR82, WDR89, WDTC1, WFDC1, WFS1, WHAMM, WHR1, WLS, WNK1, XAB2, XBP1, XPO6, XRCC3, XRCC4, XYLB, YAF2, YBX2, YDJC, YIF1B, YJU2, YJU2B, YPEL2, YWHAG, YWHAQ, ZBTB10, ZBTB16, ZBTB5, ZBTB7B, ZBTB9, ZCCHC17, ZCCHC9, ZDHHC24, ZFAND4, ZFP3, ZFP91, ZFYVE19, ZFYVE21, ZIC1, ZIC3, ZIC5, ZKSCAN8, ZMAT1, ZMAT4, ZNF213, ZNF263, ZNF277, ZNF281, ZNF287, ZNF322, ZNF503, ZNF514, ZNF526, ZNF579, ZNF654, ZNF687, ZNF689, ZNF704, ZNF711, ZNF768, ZNF771, ZNF8, ZNF830, ZNRF2, ZP3, ZRANB1, ZSCAN2, ZSCAN26, ZSWIM1, ZSWIM3, ZSWIM4
